Gene lists read by software from the paper's tables and supplementary files (Rummagene). Names were converted to human gene symbols, whatever the organism studied; row order is not kept.

Genes (24): DMRT1 DNMT3B HDAC1 HDAC2 HDAC3 ID4 KDM6B LGR5 NANOG NANOS2 PLPPR3 POU5F1 RSPO3 SOX2 STRA8 SYCP3 TET1 TET2 TET3 TSPAN33 WNT2B WNT3A WNT8B ZBTB16
Column: 13287_2021_2621_MOESM1_ESM.docx-1-Primers
Caption: Cells were fixed with 4% paraformaldehyde for **1**  Additional file 1: Table S1. Antibodies used in this study. Table S2 Primers used in this study

Paper: PMC8555208
